Paper: PMC11659761
Source: Rummagene, which extracts columns of genes from supplementary tables. Genes are given as human symbols even where the study used another organism, and not in the table's order.

Column: Table_1.xlsx-Table_S3_S4-Table_S3_Validation_of_brain_aging_genes_up
Genes (61): IL18, PPP2R2C, KIF19, RAB20, TBXAS1, APOBEC3C, HSD17B14, GLI1, VASN, MT1F, MT1G, GMPR, PLD4, ENTPD2, CTF1, SLC4A11, CSRNP1, RNASE6, CMTM7, FAM181A, ITPKB, HSPB6, MT1H, MS4A4A, MT1E, HLA-DPA1, DRD4, HLA-DRA, GPR34, SIRPD, ASCL1, CLDN5, SLC25A16, S100A1, CDKN2A, CD4, FAM168B, FAM181B, C1QTNF5, SIGLEC8, ACP5, MT1M, AQP1, CLEC7A, APOLD1, DUSP9, HLA-DMB, CALN1, VAPB, CD74, PHYHD1, IL10RA, HLA-DPB1, PTCRA, OTOS, RASL12, MS4A7, PSTPIP1, CEBPD, FCN1, TBX3

Column: Table_1.xlsx-Table_S3_S4-Table_S4_Validation_of_brain_aging_genes_down
Genes (366): SRRD, UBE2E3, RPRD1A, PSMD7, STMN2, HINT1, SNCA, MAP2, SLC4A8, FRRS1L, PPM1H, DCTN2, DLD, AKT3, CHURC1, ATP6V0E2, STXBP5L, PJA2, SYNGR1, PTPN3, CRHBP, CHL1, VKORC1L1, TMEM169, ATAD1, RAD1, OXCT1, LARGE1, RETREG2, RASGRF2, GABRB2, LASP1NB, DMAC1, RRP36, MYH10, FBXO45, PAK1, BRI3BP, RIMS1, PPP2R5E, CADPS, GLT1D1, NLK, REEP1, TAF13, TBXAS1, ELOC, LIG4, KLC1, EOLA1, MMD, FERRY3, COL24A1, MAPK9, CA4, RAP1GDS1, AZIN1, PGM2L1, XKR4, MAP2K4, UCHL5, DIRAS2, SVOP, PLD4, RIMKLA, SLC25A32, C1orf21, NWD2, TMEFF1, ATP6V1C1, SLC30A9, SERINC3, ADGRB3, SGTB, MRPS23, IRGQ, TMEM268, ATP9A, BRMS1L, PSME3, TMEM203, GPM6A, RGS7BP, RAB6B, DCUN1D5, SLC39A10, BTBD3, GLMN, NXPH1, OPCML, AP2B1, ATP2B2, LMBR1, SOCS5, SMIM17, NREP, SYNJ1, CCDC85A, PID1, HECW1, DCTN5, PLPPR4, UBE2D1, ATXN10, SLC8A3, ASB8, CYCS, DLG3, CAP2, DDX1, AP3S1, SELENOI, BTF3L4, SAE1, TRMT10C, ARL6, CAPZA2, DENR, RFK, PPP2R2C, TOMM20, TFB2M, ABI2, ZNF25, PDHX, PWP1, PPP2R5C, ATP6AP2, KCNS3, SC5D, FAM20B, HCN1, FGF12, EIF4E, GNG4, CDH8, COMMD8, PEF1, EEF1E1, UQCRFS1, EIF5, OLFM3, TTC9, AMN1, RNF150, DGKI, B3GALNT1, USP14, BTBD10, ARHGAP20, GSKIP, CIAPIN1, EXOC6, CLTC, PLEKHB2, CCNY, DUSP12, ANKRD46, PTGR1, PPIL1, VAMP4, TXNDC9, CAMK4, CYFIP2, EPHA3, EDN3, DMXL2, ADCY1, TOMM40L, ACP1, NICN1, FAM234B, KIFBP, GABBR2, VTA1, HENMT1, KIFAP3, RNF11, SHROOM2, ARL14EP, SCN2A, PDE1A, ZDHHC23, CMAS, WDR12, MICOS10, MINAR1, PRKCB, CAMKK2, PTPN4, TRAPPC6B, UGP2, MRPS35, MOB4, TTL, GNB1, ISCA1, ACTR3B, APC, CUL5, COPS4, PAFAH1B1, GPR34, KIF21B, EID2, NLGN4X, TMOD2, MARCHF4, LNX1, NUS1, KIAA1549L, CANT1, SRD5A1, OPA1, DIRAS1, UBE2QL1, SLC25A40, DCAF6, MRPS11, DLAT, UBE2K, SKP1, DSTN, PCDH10, VBP1, NDFIP1, ZBTB18, PPP3CB, EIF4E3, SEC61G, HDHD2, RAB3C, HAPLN1, RRAGB, DNAJC6, AP4S1, TMEM200A, GLRA2, MMADHC, C11orf87, LNPK, VPS41, TSPAN5, R3HDM1, SLITRK1, PIK3CB, C1D, GFM2, NDN, RPL7L1, ARL15, MYT1L, WSB2, TIMM17A, VPS50, NDUFB6, ITFG1, RAB11A, ANK2, EPHA5, YWHAG, XTBD1, FAXC, SUCLA2, AP1S1, MYO16, NDUFAF4, PLPPR5, COPS8, ATP2A2, TBL1XR1, C6orf120, CA10, C10orf88, HPCAL4, ARHGEF9, SUMO1, PCMT1, NIPA2, SNAP91, PNO1, UBQLN1, DTX4, DCTPP1, SIAH3, PSD3, NTPCR, SUB1, GPCPD1, ELMOD1, PCDH19, DLG2, CISD1, ZNRF1, AGGF1, ATL1, LGI2, PGAM1, TBC1D9, GABRA1, SMIM14, ATP2C1, IGF1, FNDC5, ADD2, CALM2, ADRA2A, VAPB, MRPL37, SOBP, TASP1, NNT, PITPNB, GAP43, MAL2, HTR2A, TIPRL, LANCL2, ADAM11, CERT1, ARPP19, SLC16A14, RAB14, RAB11FIP2, YWHAB, SCN3B, SRPK2, PTCD2, NELL1, TOMM70, ATP2B1, EEIG2, ACTR10, SLC25A15, NCKAP1, DCX, FAM168B, ZNF626, INPP4A, UTP3, SGIP1, CHM, NAA30, HOXB7, ELFN1, PTPRR, HUNK, ATG5, TBC1D7, CLMP, GPR85, CHML, ENSA, NRBF2, ORC4, YIPF5, ZMAT2, DOK6, DUSP3, SLC25A46, SCOC, MKKS, CALN1, TTC19, MYCBP2, KIF3A

Column: Table_1.xlsx-Table_S7_S8-Unnamed_1
Genes (184): NR3C2, FAM131A, PRPH2, FBXO34, DACH2, AKAP5, CHL1, TMEM200A, KCNIP4, C1orf115, EGR3, LMO3, HSPA14, NEGR1, PTPRR, MDH1, GABRG2, PKIG, LYPD1, CDC42EP3, EXOC6, ITPKA, PNMA2, SMYD3, LRRTM4, GUCY1B1, BRF2, CAMK2D, DOK6, GPR155, KCND2, CDC40, TSPAN13, TAC1, GAD1, SAMTOR, TFDP2, CYP4Z1, MOCS3, LRP12, SRD5A1, ASAH2B, CDC37L1, F8, OXCT1, ACOT7, DCUN1D5, LDB2, KIAA1549L, HTR2A, CX3CL1, SLITRK4, NBEA, MYT1L, CA11, CADPS, TAFA1, C1QTNF4, ENTPD3, RGS7BP, PPP3R1, LDOC1, STYK1, STMN2, DCTN5, GABRA5, ZMYM2, EOLA1, VPS51, BBS4, UBE2QL1, ATP6V1G2, ST8SIA5, CALM1, UBE2K, PTPRN2, ZNF441, DUSP19, HCN1, RFK, TSPYL5, FGF14, MISO1, ZWINT, PSMD8, YJEFN3, ABHD13, FAM174A, TMEM70, GPR83, IDS, SCG5, ITFG1, PCDH19, SNX10, RASL10A, GLRB, ARNT2, SYT1, RCN2, CENPW, DDX25, INPP5F, MADD, PRKCG, HSPBP1, SLITRK5, GRIA1, DCX, RPRML, AAGAB, SST, RAB3C, MAP2K1, XK, FILIP1, FAM3C, STS, GFOD1, SLC25A12, ENPP5, OLFM3, TSPYL1, MAGED1, NAP1L2, RGS7, CDH10, C5orf34, PEG10, AP1S1, NME1, C1QBP, SNCA, GSPT2, CRYM, FRRS1L, EMC1, SCG2, ANAPC7, MZT1, NDN, PFN2, BEX5, RNASEH1, GRIN2A, MAL2, CLEC4G, ARG2, FBXW7, PPP1R26, FAXC, NAP1L5, IDH3G, GAP43, TTC33, PSMD2, PCSK2, MMD, CYP4X1, C2orf80, PLPPR4, TMEM130, CACNG3, PHF14, ATP6V0A1, RALYL, SNAP91, TPGS1, TNNT1, SYT4, ADGRB3, PRKCB, NCKAP1, TARBP1, ZNF519, SYNGR3, CAMK4, PRKAR2B, PSD3, BBS12, GABRA2, RIT2, LNX1, ANO3

Column: Table_1.xlsx-Table_S7_S8-Unnamed_8
Genes (171): MPP1, MED19, PTGES2, PRKACB, FXYD6, GTF2A2, LSM5, DIABLO, LRP11, SRP19, ATP6V1G1, DNAJA2, COX6C, HDGFL3, CTNNBIP1, UQCR11, RNF10, POLR2K, ANKRD13C, NDUFV1, RNF11, NNT, PRPF19, VTA1, PMM1, COXFA4, PID1, DUS4L, SARNP, DCTPP1, MPND, SNX14, SNRPD2, METTL26, PLEKHA3, BPGM, AMN1, RPA3, RNF212, TMEM14A, CDKN2D, LAMTOR5, COX16, PCNP, FAM199X, ECHS1, C22orf39, ETFRF1, SLC16A14, SDHAF3, CYCS, MTX2, NDUFA13, OAT, FBXO45, GTF2H1, SLIRP, COA3, ZFAND2A, VRK1, FEN1, ASNSD1, ZC3H15, RPF2, SGTB, RCHY1, NFU1, COPS7A, COX6B1, NDUFB8, MNAT1, WSB2, C17orf75, ARPP19, PSMD14, LNP1, RANBP9, CEND1, PSME3, OAZ2, HIGD1A, NDUFA9, CHURC1, COG6, VTI1B, MRPL3, PTRHD1, ETFA, POMP, SSB, RNF34, MEA1, LYRM7, SUB1, MAPK6, C6orf120, BCAS2, SIMC1, NDUFC1, LRRC4C, LZTFL1, MED29, ARB2A, WDR13, GNG10, CEP15, POLR3F, TACO1, MAT2B, PDRG1, UQCC6, KLHL42, ATP5MC1, MICOS10, GNAQ, COX5B, LRRC49, PPP2R5E, AKAP6, EXOSC5, COX8A, UBE2E1, NKRF, PFDN1, KGD4, NDUFAF2, SLC35F1, IMP4, MPV17, FKBP3, VPS41, COX7B, MGST3, ISOC2, COX7A2, BOLA3, SCFD1, UQCRQ, CDK7, ATP5MK, LEMD3, VBP1, NDUFA5, FAM220A, SRRD, CUEDC2, BZW2, LYRM1, PARK7, FUNDC1, TBCA, ABCA5, DNAJC8, NDUFB1, VAPA, RLIG1, DYNLL2, ATP5F1E, SLU7, ZFYVE9, MRPL1, GATAD2A, OXR1, GSR, ADK, MICOS13, PEX19, CAMLG, SELENOW, ATP2C1, MRPL20
